Paper: PMC6349415
Source: Rummagene, which extracts columns of genes from supplementary tables. Genes are given as human symbols even where the study used another organism, and not in the table's order.

Column: v1.xml-Table_1-Gene
Genes (17): CARD11, CD27, CORO1A, CTPS1, FCGR3A, GATA2, ITK, LRBA, MAGT1, MCM4, PIK3CD, PRF1, SH2D1A, STK4, STXBP2, UNC13D, XIAP
